Paper: PMC10357503
Gene lists read by software from the paper's tables and supplementary files (Rummagene). Names were converted to human gene symbols, whatever the organism studied; row order is not kept.

Column: mmc2.xlsx-Sheet1-Conserved_Antigen
Caption: expressed in melanocytes (identification and differential expression of conserved antigens) resulting in 87 genes (**Table S4**)  Table S4. The set of 87 genes considered as sources of conserved antigens
Genes (86): ZNG1F, MTCH2, MAGEA3, TYRP1, MTX2, MTA3, MAGEA8, MAGEB5, PMEL, SNURF, ZNG1A, NOMO3, MAGED1, PYURF, MAGEL2, MTFR1, MAGEB16, BOLA2, TOMM6, MAGEB6, MTO1, C2orf15, PSMA2, MAGEA2, MAGEB4, MAGEE1, MAGEB10, MTPN, MAGEH1, MTFR1L, MAGEC1, TYR, MLANA, MTHFD1, MTFMT, SERF1A, MTA2, MTDH, MAGEE2, MAGEA10, MAGEB2, C1QTNF6, MYO18A, MAGEC2, MTHFD2, MTCH1, NDN, CYP51A1, SRSF8, PGAM4, MTMR14, MAGEA9, MTG1, DUSP4, MAGEA6, MAGEA1, MTX1, NOMO2, MAGEA4, MITF, MAGED4, MAGED2, GTF2H2C, MTERF3, NSMCE3, MTHFD1L, PAGR1, MAGEA11, MTAP, DDX47, MTHFSD, MBD5, MTRR, GPHRB, MAGEB18, MTMR2, MTMR3, MTMR4, MAGEB3, MAGEB1, MAGEF1, GPNMB, MAGEA12, CC2D2A, MAGEC3, DCT
